Paper: PMC5442819 (part 1 of 2)
Source: Rummagene, which extracts columns of genes from supplementary tables. Genes are given as human symbols even where the study used another organism, and not in the table's order.

Column: SCT3-6-419-s003.xlsx-hFK_DE_over-expressed_genes-EnsemblID
Caption: Supporting Information  Click here for additional data file
Genes (1097): DCC, LRRC2, HEPH, TYMS, VPREB1, PHOSPHO1, COL2A1, NPHS1, CNIH2, CPS1, OTOG, TRIL, CDC20B, NCAM1, DLGAP5, MXD3, CDH6, C4orf46, PNMA2, GATA1, CDCA2, TMT1B, CCDC3, MTCL3, NCAPG2, LAMC3, C7, CDCA3, HABP2, SIT1, MYCBPAP, SLC38A5, ARG1, HR, KAZALD1, CFAP65, FAIM2, CHST9, ARHGAP28, INPP5J, FGB, COL1A1, COL1A2, PTGDR, TMPRSS6, SKP2, HHATL, ZIC2, NETO1, IGDCC3, DAW1, FRRS1L, COL12A1, SNAP25, SERPINB5, CLC, TNFAIP6, LEF1, MXRA8, CD7, BIRC5, OR6C65, TSPAN2, FLT4, FAP, JPH4, ASTL, MLC1, SLCO1C1, PSD2, EYA1, NECAB2, TMOD1, ITGA11, ADGRG2, GABRE, CCN2, POU2AF1, PRKG1, EMID1, FASLG, BAG2, GPAT2, CTSW, MYO18B, CLIC4, MS4A1, RARG, LHFPL2, FGF7, ADD2, DPEP2, GPR37, PRSS57, GSDMA, SPIB, CD52, FAM178B, DIO2, TNR, PTGIS, THBS2, CGA, CYP4F11, ZBTB32, CR1L, SERTM1, NHLRC4, RASD2, GATA2, CLEC1B, AICDA, DPYSL4, CPE, GALR3, GFI1B, CD1B, KRT16, SEMA5A, BUB1B, VPREB3, NID1, ARMC3, KIF18B, DACT3, NDNF, TRO, UBASH3A, GXYLT2, CABCOCO1, MYL9, BGN, FOXA1, PCDH12, KIAA1755, SLC6A14, CDH12, IRF4, SCAND3, ABCC9, EOMES, PGF, RHAG, GRID2, PTPRN, ELAVL4, FREM1, TMEM132E, PKHD1L1, C1QTNF3, ATRNL1, A2M, TBX3, IGLON5, COL5A2, NPTX2, SMTNL1, TRPM5, TBC1D10C, LRIG3, HTR2A, SIX2, RAG2, ASF1B, LOXL1, POLQ, CD207, SOBP, DNM1, TMEM158, CAVIN2, DRP2, TMTC1, GLIPR1, OLFM3, ELF5, MYLK2, TBX1, OXER1, TOP2A, DIXDC1, MMP23B, KIF4A, TMCC2, MCM10, ESCO2, PCDH18, RAB23, NECAB1, FILIP1L, PABPC5, CLDN11, TMEM215, TTK, HASPIN, PTGFR, RASL11A, NTF3, CENPU, HOATZ, PCOLCE, STAC2, DGKK, GNLY, EXOC3L4, MYT1L, GYPA, ZFPM2, TSHZ2, HAMP, CDC6, CABP7, ZNF423, P2RY10, MATN2, ASIC1, CD96, SMAD9, EVA1C, HS3ST5, HCAR1, CNTNAP2, H2BC9, UGT3A1, GHR, RAD21L1, ADGRD1, NPAS4, SNAI1, RASL12, HBG1, TACR3, MELK, RARRES1, KRT5, HDC, PDLIM3, MIXL1, GAS1, NXPH2, AFAP1L2, GNAT3, TMEM45A, PTPRD, FLT1, PRSS3, COL5A3, PKIG, LMOD1, NFE2, KCNG1, LOX, FGD5, TPSAB1, DNAJC22, ALOX12, PIK3C2G, MMP17, CXCR6, RGS11, NFASC, SCG3, RSPO1, CHODL, CILP, HPD, DLK1, SCUBE1, CDKN3, GUCA1A, MEIS3, CD34, OBP2A, AGMO, GTSE1, DNTT, HRC, GUCY2F, KCNB1, PNMA8C, HPGD, CPNE4, CLIP3, RAB36, FSD1, KIF2C, PRODH2, FGFBP2, PLPPR5, SAMD7, PPP1R36, C1QTNF1, SPRR2A, TNS2, RS1, TUBB4A, TEK, ABLIM2, DNAJC12, KLRC2, SPAG5, VIP, SERPINB7, SLC14A1, SHISA7, CDH7, ANXA10, DPT, PIGZ, POU2AF3, COL16A1, PROB1, GRM7, ZBTB16, NKAIN1, MMRN1, CYP4X1, PLPP7, SLC5A2, BHLHA15, MMP10, TK1, ARHGEF15, ZBED2, HSPB7, ADIPOQ, CCND2, CD247, ANGPT1, AQP11, CMBL, ABCB1, CIMIP2A, CCL21, PRR15L, PLK1, PCSK9, RIMS4, CAPN9, ADAMTS2, COL9A1, INSYN1, FN1, MYB, MCTP2, NOTUM, NEIL3, OOEP, GYPE, RAMP1, FCN1, CD3D, KCNT2, SALL2, APLNR, ANXA13, NUSAP1, CYP2E1, GFPT2, KCNE4, CPA3, CST7, ENPEP, SH2D3C, ZNF804A, RBMS3, UBE2C, TCL1A, USHBP1, CDHR1, KLRB1, DACH1, IL17D, CXCR3, DPP6, PRSS21, GYPB, HBB, KNL1, PCDHB7, CGB5, KCNA3, RAB33A, SCML2, NEURL1B, CRYGN, CD248, PIP5K1B, WSCD2, ESPL1, IL17F, SLC45A1, IGLL1, SLCO1B1, CDH26, TSHR, AURKB, HOXC11, ARHGAP20, MGAT4C, OPRD1, ACTA2, PNCK, GLIPR2, CHRNA6, SLIT3, S1PR1, CDK14, STAP1, PLXDC1, ADAM11, OSR1, PDGFRB, LAMP5, SHISA8, IGLL5, ANOS1, ID3, TMIGD2, MEP1B, CDK1, F2R, ITGA2B, CXCL10, IGF2, BARX1, FLRT2, CD244, HAAO, PRRX2, NKAIN2, SCG5, CLIC5, ITGA1, CRLF1, C1QTNF12, SLFN12L, AGTR1, PRF1, EHD2, PCDHGA12, DDR2, SPTA1, SGCG, AGTR2, NKAIN3, PRRX1, SEMA6C, TNFSF18, SLC24A3, GZMA, NTRK3, MAD2L1, SEPTIN5, DIO3, DNAH9, OLFML1, PBK, GPR176, DCBLD1, PITX2, EGR4, ZNF683, FMO2, EDNRA, IL17B, TSPO2, CCDC80, RNF151, PKDCC, ZCCHC12, MZB1, MYL4, C20orf203, HSPB6, PTPN5, THY1, ALDH3B2, IGFBP1, KANK3, SGIP1, MPP4, EMILIN1, SHCBP1, SBK2, CD19, BLK, ADGB, COL21A1, SCGB2A2, CENPF, CNTFR, SLC19A1, DUOXA1, FOXD1, ZCCHC24, TPO, AQP1, DSC1, GDF9, OSTN, ROBO1, RELN, DPYSL3, CLIC2, PRR11, MYH8, DPYSL5, CD79B, PCDH10, DNAJB4, WFDC1, MARCHF3, CDCA8, PTPRO, OPN1SW, CALN1, ANXA6, KIF18A, GRAP2, ARSI, SAMD11, PIMREG, SLC27A6, MASP1, TREML2, MEDAG, CARMIL2, PDE3A, CREB3L1, CENPW, CPB1, SLC4A1, ANLN, ADAMTS15, GALNT8, LMX1B, OSR2, ASPRV1, SEMA3A, MYCN, MMP2, HS6ST3, GSTM5, IRS4, NDC80, BUB1, MGP, HBM, CLDN8, ST6GAL2, COL3A1, TMSB15A, NTRK2, SERTM2, HHIP, RRM2, NUDT11, KIF20A, CHRM4, FCER1A, HSD3B1, RNF122, CDCA5, KLRK1, TWIST1, PKMYT1, ILDR2, ACSM1, CD3E, TEKT2, VGLL3, IGSF11, TTYH2, SCML4, MADCAM1, TRIP13, ACAN, SHISA3, NUPR1, TSPAN32, FOXM1, FBN1, GPM6A, GFI1, SOWAHA, EGF, FOXL1, HMGCS2, BMP5, ENPP3, KLF1, HOPX, NELL2, PF4, PCDHGC3, LFNG, KIRREL3, PRRT2, ZMAT4, PCLAF, CENPV, POU1F1, FAT4, E2F1, LRRIQ4, SLC47A1, NTRK1, GPC3, TGFB2, ITGA4, ADGRG5, AMPH, SPC24, RUMY2, POU4F2, SLC6A15, CDC25C, RBP4, SLC2A10, PLEKHH3, SDR16C5, BANK1, NR4A1, SCD, RADIL, LRRC38, TPPP3, HHIPL1, PPP1R16B, KLRC1, TSHZ3, CCDC85A, MEIS1, DAPL1, IFIT1B, WNT2, ANO1, TSPAN19, TWIST2, HEMGN, DEFA3, SPOCK3, NLRP1, SMIM17, FOXS1, XIRP1, RSPO3, ACTG2, VCAM1, CHRNA9, CRB2, GLIS1, CPED1, ST6GALNAC3, CDH11, SLC2A12, MSTN, CNTN1, NIPAL4, C1R, CARNS1, HCRTR2, HTR1F, DCHS2, EFNA2, STXBP6, IL2RB, SLC6A2, IL1RAPL1, IGSF10, CD2, SPAG6, HBA2, LUM, ROR2, SPARC, DCN, FST, SIX5, MSRB3, PLSCR4, B4GALNT1, C2orf72, PLAT, ZAP70, GLP1R, EPB42, FOXD2, FMOD, TMEM100, SPN, C3orf80, OLFM1, ADRA2C, SMIM43, RHEX, HBA1, KRT1, PNMA3, HBD, DDI1, ACTC1, LRRC17, PTGER2, BEND4, RGS4, SLC2A3, TNN, SHISA2, ADAMTS4, ST8SIA2, NPHS2, PTN, CALY, PGAP4, FHL1, GNG3, IL21R, NR4A3, TMEM204, E2F8, FBN3, KIRREL2, DMRT2, AKR1C2, ROBO4, SNX32, NPAS1, NXPH4, RAD51, GRAP, TESPA1, ISLR, CITED1, PHTF2, NPR1, FGF10, SLC22A13, GLI2, SKA3, WNT4, ITIH5, RASL10B, INHBA, CXCL12, PRICKLE2, TMEM95, KCNJ8, PRRT4, GABRR1, CCNA2, CCL19, ZBTB7C, MDK, AVPR2, ADRA2B, CBLN3, ARHGAP33, COLGALT2, VSTM2L, PLPP4, ADGRA2, FZD7, NPY, GATA6, SLC29A3, PDYN, HBE1, VEGFC, OXCT2, WT1, MFAP4, CD69, SLC5A5, ADAM19, FNDC10, TIPE3, KCNG2, INKA1, ANKLE1, EPHA3, CILP2, C16orf54, NODAL, DCAF12L2, GPR137C, DTL, DES, PRC1, MGAT2, SVEP1, EFEMP1, CD72, LRRTM3, CDC20, SOST, HSH2D, RBFOX1, CDC45, NPPB, GABRD, IL33, METTL24, STMN2, SNAI2, PAGE4, CNN1, CAMK2A, PYHIN1, MDGA2, PABPC4L, DAAM2, NFIA, NFATC1, FBN2, SMARCD3, MROH2A, PRICKLE4, SNCAIP, CAMK1G, KLK10, C3orf70, PURG, MALL, NALCN, FGF16, CYP4F3, CA9, NPW, DACH2, CDH13, KREMEN2, RUMY4, MRC2, SPOCK2, AUNIP, PRKCG, DBH, GREM2, FAM162B, GP9, C2orf66, CA7, SEMA4G, TBX2, IL13RA2, CYBRD1, TP63, CPXM1, VWC2, LMCD1, XK, CLEC17A, KCNK2, GPR88, ADRA2A, SLC5A7, SLC6A1, TMEM221, HGF, ZNF750, NID2, ABCG2, TMPRSS7, CBLN2, ADRA1D, PAMR1, COL6A3, UNC5B, PLPPR4, TBX18, C9, UGT3A2, TCF21, LRRC15, SEMA5B, KANK4, TROAP, CENPI, KCNMB1, GJA8, BMPER, LSAMP, SPRR2F, EYA4, ST8SIA3, SH2D1A, ITGB1BP2, SEC14L3, GAREM2, PDE4D, CBLB, COMP, HJURP, RALYL, VAT1L, C11orf96, PALLD, DSCC1, STPG4, OLFM2, GDF10, SLC7A14, RNF128, ZIC5, STX1B, PDPN, CCN4, CYP4B1, CA8, FCRLA, CHST8, MYO3A, AFF3, DIPK1A, NEK2, SCARA3, EBF1, ASPM, DCLK2, TRH, FSTL5, LRRC32, CXCL17, NIBAN3, GRIP2, CDKN2C, CSPG4, APLP1, SMIM32, PCDHB12, DMRT3, VSTM2B, NUTM1, JCHAIN, DEPDC1, PTCHD1, PDGFRA, CFI, LBH, VWCE, LINGO1, PTGS2, CCDC190, ARK2C, TPM2, CXCL11, CDH24, TRPC4, TICRR, HBQ1, BMP4, CRMP1, CD1D, FNDC5, TRIM58, CDH2, PIF1, IQGAP3, FZD1, ADCYAP1, NMUR1, SLC30A8, UPB1, E2F2, CD3G, IL17A, MPO, ACKR5, NNAT, PLPPR3, CRABP1, HAND1, REEP2, AMER2, GLI3, CLIC3, NCAPH, SHD, SEZ6L, SFRP4, CCL22, NXN, ASCL3, TAL1, CCNE2, FBLN1, BPI, TMEM200A, MKI67, CCR2, CCL11, CHRM2, ITGA8, TRPC3, GAL3ST3, TDRD12, BCAT1, S1PR5, LUZP2, RHBDL3, UGT1A6, CD79A, UNC5A, SYT12, WDR86, STIL, CCL17, EMCN, PDK4, TGFB3, PLD4, LRP4, RUNX1T1, OR2W3, JAM3, FADS2, SIX1, JAML, ALAS2, SLC23A1, CXCR2, MCHR1, MYBL2, OLFML3, HEYL, CDH8, TMEM200B, SPTB, CHN1, CALHM5, VIT, HUNK, IRAG1, EFS, OXGR1, MEIS2, NKX6-1, NRG3, POSTN, SLC16A13, MYOCD, LTBP4, COLEC11, PENK, MEX3B, TPX2, IGSF23, CDH10, HBZ, C8orf88, NCAPG, APBA1, LALBA, KCNA5, CCNA1, HAS2, PTX3, C11orf87, TEX15, ELOVL2, GZMB, H3C7, PPBP, THPO, FOXE3, CLDN2, HSPA2, RNF157, TENT5C, COX6B2, RBM24, LRRC8C, ISM1, ALX1, TSLP, KCNJ4, DGKB, DDN, CD6, ASPN, FAM163A, SELL, NUDT10, OR51E2, RGMB, MARVELD1, CNTN5, AHSP, KCNG3, C6orf118, OLAH, MSLN, PAX5, ATOH7, DDIAS

Column: SCT3-6-419-s003.xlsx-hFK_DE_over-expressed_genes-GeneName
Caption: Supporting Information  Click here for additional data file
Genes (1103): BARX1, JAM3, BMP4, KCNK2, MYO18B, FCN1, SPRR2F, PRKG1, COL21A1, SH2D1A, CRABP1, ANLN, REEP2, GPAT2, GAREM2, TRPM5, HRC, ROBO1, PLPPR4, TWIST1, CCDC80, HBB, PSD2, ZBTB16, MSTN, IL17B, CALHM5, FAM162B, ST8SIA2, CPE, NXN, THPO, RARG, WNT4, LRRC32, ALX1, CD52, TMEM221, IGLL5, FN1, SPC25, GYPE, KIF18B, GPR137C, EGF, NXPH2, PABPC5, ARSI, TTK, FBN3, MMP2, SAMD11, EDNRA, CPA3, PKHD1L1, PCLAF, MARCHF3, SCG3, STAP1, MYO3A, CXCL17, AURKB, FOXD1, ZNF683, NTRK1, ACTA2, TREML2, MYCN, GLP1R, SIX1, TACR3, MKI67, APLP1, FST, STMN2, KNL1, IL1RAPL1, SEZ6L, SEC14L3, ZAP70, TSPAN2, TMIGD2, CLC, AHSP, SLC2A12, OSR2, RSPO3, CNTNAP2, ZFPM2, COLGALT2, FCER1A, LAMP5, NFIA, RAMP1, WFDC1, SNAI2, CXCR2, PIMREG, RBM24, CRLF1, TSLP, ENPP3, NKAIN3, SLC47A1, TNR, DNTT, CCND2, MYB, CTSW, CENPV, EMID1, GLIPR2, OXER1, PCDHGC3, NDC80, NRG3, ENPEP, SLC23A1, GYPB, PDYN, SPOCK2, HAMP, H2BC9, FMO2, SBK2, AGTR1, HEMGN, MAD2L1, KANK3, MEDAG, LRP4, DDI1, EMILIN1, UGT3A2, SLC2A3, PGAP4, NFATC1, PTCHD1, CAPN9, CITED1, NR4A3, KCNJ4, NLRP1, VCAM1, OLFML3, VGLL3, CDCA8, ASIC1, INKA1, ADRA2A, SLC6A15, RNF151, GLI2, ELAVL4, ITGA11, PITX2, MEIS2, FOXE3, A2M, IL17F, TNFAIP6, COL9A1, DPYSL4, COLEC11, TPM2, SH2D3C, CRB2, POSTN, PIP5K1B, LALBA, TPPP3, RARRES1, SPTA1, SPOCK3, SCGB2A2, MLC1, ZNF804A, UGT1A6, GDF9, FLT1, KIRREL3, PTGFR, ANKLE1, MCHR1, HAND1, ACTG2, TRPC3, RS1, RBFOX1, COL5A3, FBLN1, PRR11, TEK, NALCN, FBN1, COL6A3, CFI, TGFB3, EGR4, KCNG3, CD1B, SMAD9, PLAT, NPAS1, HHATL, HCAR1, CCDC85A, FNDC10, FILIP1L, SELL, CDH10, TPSAB1, FADS2, PCDH10, HHIP, TOP2A, LRRC38, MYOCD, PLPP7, FREM1, TBX1, AVPR2, PRICKLE2, HEPH, MYLK2, RIMS4, HPD, ZBTB32, TICRR, SLC27A6, PRRX1, FHL1, XIRP1, PLPPR3, TBX2, XK, KAZALD1, LAMC3, SMIM17, BGN, PTPRO, CD2, DMRT3, MYT1L, CCNA1, IQGAP3, CDH12, CRYGN, PLPP4, RELN, CLIC5, CDH6, HBA2, ABCG2, DAAM2, P2RY10, FLRT2, LBH, ITGA4, FBN2, HGF, SHISA8, RUMY4, DPT, NPTX2, AQP11, TNS2, GFI1, HOATZ, PHOSPHO1, ASF1B, SNAP25, CCL11, PDE3A, CDH8, ARG1, CABCOCO1, ELF5, DPEP2, NODAL, COL1A2, BANK1, SIX2, OR6C65, TRIP13, TUBB4A, CXCL12, OLFM1, BMP5, GNLY, CHST9, GRIP2, TMEM100, MXRA8, NCAPH, VIP, RASL12, IRS4, JAML, LOXL1, BHLHA15, HBQ1, MXD3, MADCAM1, ISLR, SALL2, BCAT1, FAP, GPC3, FSTL5, TMEM200A, DLK1, CDC25C, FGF7, NR4A1, TMTC1, KIF18A, IRAG1, SLC4A1, C3orf80, BUB1B, PLD4, CNTN1, CXCL11, ZIC5, DCAF12L2, GXYLT2, GABRR1, SPARC, SLC30A8, SHISA2, HS3ST5, KIF20A, RNF122, ASPM, SMARCD3, ADAMTS4, PNCK, HAS2, SLC24A3, RAD21L1, PCOLCE, C7, GUCA1A, CDC20B, KANK4, C11orf87, DPYSL5, JCHAIN, RUNX1T1, TRIL, ALDH3B2, ZCCHC12, IGSF11, TMEM158, ARHGAP28, ZNF423, SCML2, HBE1, SHD, SHCBP1, ACSM1, PALM2AKAP2, PURG, INSYN1, CHRNA6, ITGA8, CHRM2, KRT1, TRPC4, ITGB1BP2, DGKK, GAL3ST3, NEURL1B, SCAND3, TESPA1, ZBTB7C, LRIG3, FZD7, TSHZ3, GRAP, HHIPL1, HS6ST3, STIL, MEIS3, DCLK2, KCNG1, NPAS4, DDR2, RALYL, CAMK2A, CIMIP2A, DIPK1A, LINGO1, SHISA7, SCUBE1, TMEM200B, SOWAHA, MROH2A, CR1L, ZBED2, EMCN, CHRNA9, COMP, LRRC8C, MRC2, TMCC2, CPB1, FOXD2, ASTL, CCL19, CNN1, GPR37, CXCR3, PRC1, TNN, FOXS1, TK1, GALR3, ST8SIA3, DCN, GZMB, TMEM215, EYA4, E2F2, CNIH2, GTSE1, EBF1, KCNT2, CGA, EPB42, ADGRG5, FAT4, CMBL, PRSS3, MSRB3, SFRP4, B4GALNT1, OR8S1, NTRK2, MYH8, HDC, VPREB1, EPHA3, PRRT2, NEK2, NOTUM, PYHIN1, TMEM132E, NIBAN3, KCNG2, RGS4, PCDH12, TP63, SLC29A3, SLFN12L, AUNIP, CD19, TEKT2, BIRC5, PCDH18, TMOD1, IL13RA2, AFF3, KCNA5, RNF157, LOX, CYBRD1, NPY, ADGRD1, TMSB15A, CDCA2, PRR15L, NCAPG, MEP1B, ANXA10, SLC5A7, NKX6-1, MMP17, MGAT2, GPR176, PHTF2, UNC5A, CD207, SPTB, DCC, ACAN, CXCR6, HSPB6, FCRLA, NUPR1, OR2W3, TMPRSS7, ALAS2, DACH1, NUTM1, NIPAL4, HBZ, FAM163A, HSPB7, ADGRG2, GSTM5, MALL, PRSS21, SCML4, CCN4, SEMA5B, HJURP, METTL24, CDK1, CARNS1, IGF2, LRRIQ4, CPXM1, DSC1, CDC6, PIF1, GABRE, OOEP, VAT1L, CA9, IL33, RAB36, CST7, PRKCG, ZCCHC24, CABP7, CYP4F11, PTPRD, TAL1, ANO1, TMPRSS6, LUM, C1QTNF3, KCNB1, LMOD1, HR, C4orf46, EOMES, DNAH9, SYT12, KRT16, SEMA6C, KLRC1, MFAP4, KLK10, INHBA, NDNF, CLDN2, TMEM204, NNAT, CD3E, GAS1, SDR16C5, PRODH2, OLFML1, ZMAT4, CLDN11, STAC2, CPNE4, SCARA3, ITGA2B, VWC2, LRRC15, PDK4, TCF21, AGTR2, KLRC2, CYP4X1, ALOX12, ROBO4, FLT4, ITIH5, C1R, SLC22A13, ADRA2C, CCL21, PNMA2, SKP2, HSD3B1, PBK, PENK, CLIC4, DLGAP5, ADRA1D, CD3G, EVA1C, BUB1, CCNA2, CA8, PKIG, HASPIN, C20orf203, CNTFR, SERTM2, SPAG5, TRH, CHRM4, DAPL1, TSPAN32, EFNA2, CILP, LEF1, IL2RB, PTGDR, RASL10B, LMX1B, KIF4A, OSR1, OBP2A, RHEX, SNCAIP, FGD5, CDC45, NCAM1, ABLIM2, ABCB1, CCDC3, POU2AF1, CD34, CCL22, PNMA3, MIXL1, DEFA3, F2R, APBA1, CLEC1B, CCDC190, MYCBPAP, RGMB, WNT2, DIO3, VEGFC, PDE10A, MGAT4C, GSE1, DDN, APLNR, CD7, C1QTNF12, PRSS50, SNX32, KIF2C, CALN1, PRRX2, CDH13, KLRB1, C11orf96, NFE2, CD72, HOXC11, SLC6A14, SERTM1, SGIP1, SLC5A5, FASLG, OPRD1, SLC45A1, GATA1, PIGZ, FRRS1L, CENPF, DIO2, HBG1, TSPAN19, TPX2, FZD1, COL1A1, NPHS2, SLC14A1, LHFPL2, PKDCC, RADIL, MEIS1, GLI3, NUSAP1, ACTC1, CFAP65, TMEM95, RNF128, DES, HEYL, MPO, HBD, KCNE4, LTBP4, IGSF23, C9, NPW, PDGFRA, TTYH2, STX1B, OXCT2, MYBL2, TPO, KLRK1, COL5A2, E2F1, CDH26, CENPU, PCSK9, MYL4, ASCL3, ARHGEF15, GDF10, CXCL10, CAVIN2, ADGRA2, POU4F2, RSPO1, TRO, CD79A, CDH11, GATA2, SMIM43, ADD2, SEMA4G, TBX18, PKMYT1, CD69, ADCYAP1, AGMO, SOST, RUMY2, RBMS3, BAG2, TBC1D10C, CENPI, TENT5C, TYMS, PTX3, RHAG, SLC19A1, FAM178B, SLCO1C1, TROAP, SEPTIN5, CAMK1G, KRT5, PRRT4, GUCY2F, DNAJC12, DPYSL3, JPH4, GRID2, CYP4B1, ROR2, ARMC3, HPGD, ANOS1, HMGCS2, GRM7, VIT, SLCO1B1, DBH, MCTP2, INPP5J, LRRTM3, SEMA3A, DUOXA1, PCDHB12, GLIS1, VPREB3, CCL17, TCL1A, HSPA2, CCN2, AICDA, GPM6A, ELOVL2, SNAI1, SOBP, GABRD, TWIST2, STPG4, FOXL1, SLC16A13, MMP23B, ATRNL1, GPR88, SVEP1, PDPN, ZIC2, SEMA5A, KCNMB1, NUDT10, DNAJC22, ARK2C, ADRA2B, NPR1, LRRC2, THBS2, PTPRN, ANXA13, ATOH7, CLIP3, SIX5, DEPDC1, FGF16, DNM1, PLSCR4, TSHR, CD1D, NTF3, IL17D, CD79B, PIK3C2G, FOXM1, VSTM2B, NHLRC4, DACH2, IFIT1B, GHR, CILP2, CREB3L1, UPB1, HCRTR2, ESPL1, CDKN2C, C1QTNF1, RHBDL3, RBP4, SERPINB5, HABP2, SPIB, NECAB2, TSPO2, UBE2C, ARHGAP33, CDK14, NPPB, ESCO2, C8orf88, TMT1B, MCM10, DCHS2, CARMIL2, FGF10, CDH24, NID1, CLDN8, HBM, PABPC4L, C16orf54, CBLN2, E2F8, KIRREL2, RAG2, CCNE2, CGB5, STXBP6, LUZP2, CLIC2, MDGA2, NID2, TSHZ2, KLF1, ADAMTS15, SLIT3, WDR86, ABCC9, SLC2A10, PAMR1, OPN1SW, PTGIS, C3orf70, HSH2D, CHN1, SLC38A5, IL17A, GZMA, EYA1, NKAIN1, DACT3, MTCL3, PDLIM3, LMCD1, ISM1, CBLN3, VSTM2L, POU2AF3, S1PR1, DNAJB4, LRRC17, NXPH4, TEX15, LFNG, IGLON5, DAW1, OTOG, CDHR1, HAAO, PTGS2, C6orf118, GREM1, MYL9, GJA8, MMP10, TNFSF18, PPP1R16B, PRSS57, POU1F1, THY1, PCDHB7, OR51E2, CD3D, OLFM2, CENPW, IL21R, SLC5A2, CPED1, CDH7, CD244, SERPINB7, CHST8, PDE4D, ST6GALNAC3, WT1, MMRN1, GP9, PLPPR5, ASPRV1, KIAA1755, SPC24, DPP6, SAMD7, CBLB, RGS11, PTGER2, PRICKLE4, MDK, DMRT2, FOXA1, CD96, GALNT8, CALY, NMUR1, UBASH3A, IGFBP1, NELL2, AMPH, PCDHGA12, RRM2, NPHS1, PTPN5, MS4A1, ACKR5, TDRD12, PPP1R36, CSPG4, MEX3B, COL12A1, PDGFRB, CD247, CD248, SPAG6, PGF, HTR2A, LSAMP, GFI1B, IGSF10, MSLN, CPS1, CDH2, SMTNL1, IGLL1, MELK, MARVELD1, EHD2, OLFM3, FSD1, HTR1F, C2orf66, GATA6, DIXDC1, ADAM19, PALLD, USHBP1, WSCD2, H3C7, GNG3, PPBP, ST6GAL2, TBX3, BEND4, DGKB, FGFBP2, COL2A1, POLQ, NKAIN2, FAIM2, PF4, CRMP1, RAB33A, MZB1, GYPA, MATN2, BMPER, NCAPG2, IRF4, DTL, CNTN5, CYP4F3, NUDT11, CCR2, ITGA1, GFPT2, KCNJ8, TGFB2, SCD, RAB23, CDCA5, EFS, ADGB, TMEM45A, PTN, OXGR1, COL16A1, OSTN, SKA3, HBA1, CD6, BLK, AKR1C2, EXOC3L4, CDC20, BPI, FMOD, PLEKHH3, SIT1, DSCC1, COX6B2, GLIPR1, NOTCH4, UNC5B, NETO1, GSDMA, KREMEN2, KCNA3, GREM2, SCG5, ADIPOQ, ANXA6, DDIAS, S1PR5, ID3, AFAP1L2, PAGE4, RASD2, NTRK3, SLC7A14, PRF1, TIPE3, COL3A1, DCBLD1, NFASC, PROB1, AMER2, CYP2E1, PAX5, HOPX, AQP1, ILDR2, SPRR2A, IGDCC3, SLC6A2, FNDC5, ZNF750, CHODL, VWCE, GRAP2, CLEC17A, EFEMP1, GNAT3, SPN, MGP, UGT3A1, ARHGAP20, CDKN3, FGB, DRP2, CA7, RAD51, TRIM58, RASL11A, MPP4, NECAB1, OLAH, C2orf72, SHISA3, SGCG, CLIC3, ASPN, HUNK, NEIL3, ADAM11, CDCA3, ADAMTS2, ANGPT1, MASP1, SLC6A1, PLXDC1, PLK1

Column: SCT3-6-419-s004.xlsx-Sheet1-EnsemblID
Caption: Supporting Information  Click here for additional data file
Genes (1206): ZDHHC7, SLC35A3, PIGK, GPR153, CDC50A, PEX11B, TSPAN4, ELOVL5, TMEM140, LMF2, DLL4, SLC12A4, STARD3NL, DNAJB11, PLVAP, AQP3, GOLIM4, ITGB1, TNFSF9, SLC71A2, COLEC12, TMEM101, NECTIN2, SLC27A2, GAL, TSPAN13, SELENOT, TOR1B, HGSNAT, PGRMC1, KIDINS220, TMEFF1, PPIB, APH1A, TMEM255B, TMEM38A, ZDHHC14, SCARB2, ABCD4, RXYLT1, NUCB2, PERP, FKBP7, PHTF1, TMEM245, FA2H, SERINC5, ALG8, SLC20A2, WBP1L, TMX4, SLC25A22, BCAP29, MRS2, NCLN, IFITM2, PIGC, AKAP1, RHBDF1, SLC44A3, PLPP5, RHOT2, AIG1, SLC39A13, ECSCR, PCDH7, REEP5, NT5C3A, B4GALT1, SERINC3, SSBP4, SPG7, RNF122, TMEM135, AGPAT5, RTN3, PLPPR2, MLEC, PLGRKT, SLC23A2, SLC30A1, TMEM154, ITM2C, STX1A, B3GNT7, ORMDL1, SLC30A9, SLC60A2, LPGAT1, TMEM125, CALCRL, MIMS2, BAX, ADGRF5, CDKAL1, ATP8B2, DAD1, THSD7A, EPHB2, SQLE, ATP5MK, FRMD3, TMEM59, SLC41A2, INSIG1, CLDN12, LMAN2L, SLC22A4, ANKRD46, CD24, TSPAN14, SLC2A10, ADAM17, TSPAN6, ATP6V0A2, LRP11, KCNK3, NTM, CHST7, SAMD8, PIGM, TMED2, MPZL3, STOM, TMEM150C, SLC15A4, HIGD1A, NNAT, B3GLCT, MCAM, PLXNA1, SLC35G2, DCBLD1, PLAAT3, TMEM109, IL27RA, SLC25A33, ATP11B, NPHS2, DPY19L1, PTPRF, GPR160, LRRN4, AXL, EPCAM, VANGL2, TM7SF3, ZDHHC17, SC5D, SHISA9, CPD, MBTPS1, ZBED8L, VCAM1, TNFRSF21, GJA4, NCSTN, PCNX1, PGAP6, FAM171B, CLPTM1, DIPK1B, TMEM54, GPR27, SLC39A14, ZDHHC16, HMGCR, SOAT1, SLC39A1, LRRC8A, GABBR2, CYYR1, ZDHHC18, SCD5, PACC1, SPCS2, NAXD, FUT4, SLC35A1, CCR7, COX15, BPNT2, TMEM267, SGMS2, EMD, SLC16A9, PTPN1, TMBIM4, GRAMD1A, C19orf12, XXYLT1, SLC33A1, DRAM2, DSG2, CCL22, ORMDL2, JKAMP, NUP210, SELE, BMPR2, TMX3, SLC30A5, CD81, MAGT1, DDOST, MOSPD1, PCDH1, RNF13, KIAA2013, TMEM243, TYW1, ATP2B4, RNF145, SMIM14, NDST1, RNF103, LIFR, LRRN1, ENG, FZD6, B4GALNT4, GPM6B, BLTP2, TEX261, MFSD8, LGR4, CX3CL1, ATL2, ATP11A, SMIM13, RNF170, ZDHHC9, CRTAP, SLC19A1, DEGS1, ARMCX1, GALNT14, SLC33A2, SLC35E3, NECTIN4, SFT2D1, GPRC5A, SLMAP, FAM8A1, GXYLT1, TMEM64, SLC35H1, SLC1A5, SLC19A2, CD69, RNF152, CLDND1, ATP5MJ, BNIP3L, TMED1, ARL10, PDZD8, ULBP2, MOSMO, ADRB2, HACD2, HEG1, AREG, PAG1, ALCAM, JAG1, RHBDD3, PEX2, SLC2A13, CD248, PEDS1, SEC61B, KCNK1, ZDHHC2, LMAN2, IL13RA2, LMAN1, TIMM23B, NCEH1, TMEM14A, EPHB4, ACBD5, DDRGK1, TMEM100, SLC25A44, EFNB3, XKR8, PCDHGC3, PARL, ACSL3, MIGA1, XYLT1, AMFR, KCNJ8, KDR, PCDHB15, TSPAN31, NIPA1, RHBDD1, ATP6AP2, SSR1, DCAKD, CD93, ZDHHC1, FZD3, HGF, ST14, PGAP4, GPR18, MSMO1, CISD1, TRHDE, DOLK, TMEM87B, SPTLC1, SGCB, IL6ST, BLCAP, SLC41A1, BMPR1B, SLC30A6, ITM2A, NDFIP2, STX17, FZD1, EPHA1, B3GALT1, ENTPD7, TMEM184B, SPRING1, TLCD1, ZDHHC3, TMEM33, CD274, CDH11, PIGT, MARCHF5, MFN2, XYLT2, ORMDL3, SPCS3, TMEM81, FGFRL1, DTD1, SLC35C1, DHODH, TECR, TMEM50A, TRAM1L1, SERINC1, RHOT1, GXYLT2, SLC7A2, CDCP1, ZDHHC5, TEX264, TXNDC12, SEL1L, LPAR6, TMEM63A, DNAJC15, PTN, SPPL3, ADRA2C, SNX19, DHCR24, MAOB, WNT5A, SV2A, ATP2C1, MAN1A2, CYP7B1, ALG14, CSGALNACT2, OPN1SW, NDUFB4, A4GALT, CKAP4, YIPF5, SLC6A8, SLC5A3, SLC35B3, TMED7, MACO1, ATP9A, SMIM10, ZDHHC13, ADGRF1, GPR143, IGF2R, NDUFB5, MPV17, KITLG, MFSD1, ST6GALNAC6, PIGF, CLEC4E, CCDC90B, RDH14, HACD3, PCNX4, GJB2, SLC7A5, GPR3, CRB3, CLDN7, PDE3A, GLT8D1, NDC1, UPK1B, LHFPL2, CLDN1, SGPP2, CLDN6, SCG2, S1PR3, NFXL1, CLCN5, GPD2, ITGA2, MBOAT2, ODR4, ERN1, IGSF8, LCLAT1, NDUFC2, NEMP1, ELOVL6, GALNT7, SNX14, IFNAR1, SPPL2A, LY6K, SRPRB, ARV1, CCDC134, CNST, TMEM263, GJA5, FJX1, GLG1, CSPG4, SEMA4C, YIF1A, TMUB2, DMAC1, HS6ST2, FBN2, ESYT2, SLC25A5, CXADR, TOR1AIP2, MMP15, C1GALT1, STT3A, DCHS1, FAM171A1, UQCR11, SGPP1, EMP2, CAV2, DSC2, TMEM186, STX2, CYB5A, BIK, MGAT5, TNC, MIEF1, UNC5B, SLC35E4, RCE1, NDFIP1, TGFBR2, ERG28, YIPF2, TMEM192, PKD2, COXFA4, ZNF566, ITGA8, SLCO3A1, TGFB2, COX7A2, CLDN5, CHST3, LDLRAD3, UBE2J1, SLC30A4, SLC66A3, DERL2, FKBP11, VKORC1L1, SLITRK4, LMTK2, MPZL1, B3GNT5, DCUN1D5, EXT1, ENPEP, FAABTP, SLC39A9, FAM241A, RFT1, MARCHF6, SHISA5, RECK, ASPH, POR, ATP1B1, MGST2, ACVR1B, NDUFB8, TCTN3, STRADB, SCAMP1, SMIM26, C1GALT1C1, SELENOI, CDH1, IFITM1, MCU, S1PR1, SLC16A13, ANTXR2, GPRC5C, KDELR1, PKN2, SPCS1, DNAJC19, TMEM200A, DHRS7, MANEA, TMEM127, TMEM106B, FAM3C, CD58, ATRAID, TMCO1, MGST3, SLC35A4, SRD5A1, ECE1, RNF26, IFNGR1, ABCD3, TYRO3, SLC35F2, LMBR1, LRIG3, PREB, HACD1, GOSR2, ATP6V0E1, MOSPD2, TNFSF15, TM2D1, GET1, CLEC14A, FAAH2, CHPT1, CLCN3, CDS2, SLC43A3, ELOVL2, GPR161, FLRT2, SUN2, SLC52A2, PXMP2, TSPAN15, TMEM242, FZD8, NSDHL, BRI3BP, MMP16, ANKLE2, TMEM115, ATP8B1, PDZK1IP1, MMD, TNFRSF9, PRR7, GPR4, ABHD3, USP48, ENTPD6, SLC35D1, MAN2A1, RTN4, HACL2, SFXN4, CMTM4, TM4SF18, PAQR5, FAT1, SHH, CRIM1, SPTSSA, ATP13A2, NRP2, NPDC1, ARL6IP6, ROMO1, UGT8, PRAF2, SEC11A, GALNT11, DPY19L3, SLC25A36, SPINT1, PMEPA1, GALNT2, EI24, CRLS1, THSD1, ANTXR1, DCBLD2, SLC9A1, SMIM8, RELL1, WFS1, HSD17B12, ITM2B, TIMM23, CEMIP2, VSIG10, ABCB7, MARCHF3, TGFB3, OCIAD1, FAM174B, PIP4P2, TMED3, GUSB, UST, SMIM18, SLC9A6, ELOVL4, CLPTM1L, SLC38A10, GOLT1B, SLC71A1, NETO2, NTN4, TMED10, TMEM9, TMED6, LRP10, TMTC4, NFE2L3, GLRB, MCUR1, ARSK, SLC30A7, SSR3, VAMP4, OXA1L, KIAA0319L, FNDC10, RNF144B, TXNDC15, XKR6, PTDSS1, APP, AMIGO2, LSAMP, REEP4, EMC4, CLTRN, AFG3L2, HAS3, ATP6AP1, RAMP1, FAM174A, EGFR, TRAM2, ITGA5, IGF1R, KCNK5, ADAM10, SDC2, EPHA2, BSG, IL18R1, C1QTNF12, WFDC2, ARMCX3, C5orf15, SLC12A2, SLC39A8, SMO, SLC7A1, GHITM, SMPD2, WNT7B, NIPA2, SORT1, ZDHHC21, PCDHB11, TMEM165, SLC50A1, SDF4, B4GALT6, NPC1, RER1, MDK, VMP1, LMBRD2, FLVCR1, C1orf115, FLRT3, ARMCX2, TMEM98, ST3GAL6, PLPP1, TMEM237, ETNK1, TOMM20, TAFA5, HBEGF, B4GALT7, SCD, TTC13, MIEF2, CMTM6, VAMP5, CUX1, NPTN, SFT2D2, NIPAL1, INAFM1, EDNRB, ETFDH, GALNT6, RNF139, AGPAT4, GOSR1, GINM1, DNAJC14, IFNAR2, MPZL2, SLC35F5, ADAMTS4, TMEM69, CNEP1R1, TIE1, MAGEH1, FAR1, SARAF, MRC2, RNF185, LDLR, TM9SF2, PLPP2, TMEM156, GPR180, LGI2, ADIPOR1, STT3B, LAPTM4A, GGCX, TGOLN2, FURIN, HTR2B, CYP1A1, CDC50B, DNAJC16, KTN1, ARMH4, SLC61A1, SLC4A7, TMEM181, ALG6, CD40, RDH10, ADGRE5, PSENEN, PRXL2A, TMEM47, PLPP6, DNAJC10, LAMP2, FAM162B, SHISA3, TMED5, ADAM12, TACSTD2, PANX1, EPHX4, APMAP, CADM4, NIPAL3, INSR, C11orf24, HSPA13, EBP, LEMD3, TNFRSF10B, DNAJB12, DPAGT1, TMED4, LRRTM2, SLC44A5, LPCAT4, LRRC8B, GPR176, UXS1, NRP1, KDELR3, JAM3, COL4A2, RNF24, HTRA2, TRAM1, STS, CCDC126, JAGN1, LAPTM4B, OSBPL8, ATP5MC2, RNFT1, TOMM70, ATP13A1, DNAJC25, TMEM129, PDIA4, SLC18B1, HS6ST1, BST2, PTK7, ARL6IP1, SLC38A1, KDELR2, LNPK, CADM1, PCDH12, PECAM1, MLF2, FADS3, NOTCH2, SCAMP2, NAT14, PKDCC, UGCG, RAMP2, XPR1, TNFRSF4, CLEC2B, SYNGR1, CA12, TMEM209, TMEM204, B3GNT2, REEP3, PTRH2, CNIH1, GJC1, SEC22B, FADS1, GPR37, ESAM, SNX13, ERLIN1, LRRC32, SLC44A1, MAL2, ANKH, FXYD6, SEMA5A, NDUFB11, CYBA, TUSC3, TSPAN8, PGRMC2, TMEM185B, FZD4, EDNRA, MBTPS2, STX8, KIRREL1, DERL1, GALNT1, ATP5MC3, TMEM160, VAPA, M6PR, LEPROTL1, FNDC3A, STX3, WLS, PSEN1, ADGRG6, SLC38A2, TNFRSF10A, SLC35B1, CDH5, FUT8, ITGAV, ADGRL4, ST6GAL2, MTX1, TLCD5, C3orf52, MCL1, TMCC3, ABCB10, SLC2A3, CD200, GOLGA5, CYB561D2, NRG1, FZD7, OSTM1, PTPRJ, CD9, SEC63, FAM171A2, F11R, LTAP1, TIMM17A, TMEM128, ATRN, FUT1, C1orf210, ATP2B1, F3, MTHFD1, CXCR4, MFSD12, CDH6, NDUFB6, KCNJ2, SLC41A3, TNFSF10, LHFPL6, DNAJC30, RNF144A, SEC22C, SLC66A1, SLC39A6, FZD9, ABHD13, SEC61G, PLXND1, SDC1, TMEM178A, UNC50, MXRA8, DSE, TMEM123, SUSD5, PRNP, SGCE, ALG5, MGAT3, B4GALT5, TMEM233, CACHD1, TMEM170A, TMEM161A, YIF1B, GPR183, SULF2, TXNDC16, CLSTN1, TYW1B, TMEM168, RPN1, ZDHHC8, CCDC167, UBA5, S1PR2, SLC31A1, TMEM37, CAPZA2, PCDH18, TMEM52B, DOLPP1, FDPS, CNNM3, BNIP3, CHSY3, SLC35B2, BCS1L, IGSF3, TGFBR1, MXRA7, GIMAP2, HRH1, PRDX4, ERGIC3, IL6R, ST6GALNAC3, SPNS2, SLC40A1, ZDHHC6, PIGU, TSPAN2, CYB5B, IER3IP1, DHRS3, SLC9D1, EMC7, SUSD6, FICD, COX16, ELOVL7, YIPF4, TM9SF4, SYS1, SMIM15, TMEM87A, HAS2, EFNB2, SDCBP, ZMPSTE24, GDE1, MYADM, PPIC, MANBAL, PTPRA, PXDN, SLC35A5, ATP11C, ACVR2A, SYNDIG1, CD70, RNF19A, CDH2, ITFG1, TRIM59, BMPR1A, SLC25A3, TMEM258, CDH3, GOLGB1, CDS1, SLC20A1, GPX8, TMEM97, ACVR2B, SELENOS, SDC4, MTDH, SYNJ2BP, F2RL2, SSR2, F2R, TMCC1, ATL3, YIPF6, SLC25A43, SEC61A1, ATP5MC1, TMPO, SCCPDH, EXTL2, CMTM8, LTBR, SNN, EBPL, SMIM3, UBIAD1, ACKR3, OTULINL, NMB, ZDHHC4, CHSY1, MMGT1, TMED9, TTYH3, SLC26A2, OSTC, F2RL3, TVP23B, TMEM248, TMEM14C, EMCN, ERFE, TSPAN18, PLXNA2, SEL1L3, SDHC, ARLN, TMEM161B, HILPDA, SELENOM, TIMMDC1, PCNX3, TMEM14B, CCDC51, PTPRG, VAPB, CD83, ICAM1, KDSR, TMEM179B, ERGIC1, DAGLB, EFNB1, ACSL4, AADAC, TMEM167A, SYNGR2, LRFN5, NPY, SLC35E1, SLC36A4, B4GAT1, MYCT1, GJA1, PDGFRB, VTI1B, PDGFRA, RNF167, LNPEP, CRELD1, SEMA6A, TOMM22, ANO10, CISD2, PRCP, PRRG1, ITGA1, TNFRSF19, WNT7A, IL13RA1, SYPL1, VMA12, RMDN3, ARL6IP5, G6PC3, PCSK7, CD151, STEAP1, LRPAP1, CXCL10, SUN1, SLC25A26, PARM1, CMTM3, TMEM223, OPN3, WSCD1, CNNM4, FZD5, NRSN2, TMEM45B, LBR, CNIH4, ANO6, ITGB3, SPAST, PLOD2, PCDHB16, EFCAB14, ICMT, TMEM43, CSGALNACT1, PIGN, F2RL1, TMEM126B, ATP13A3, LEPROT, RNF217, SYT11, TMX1, CD46, ST3GAL2, ACER3, SDC3, SELENOK, SUMF2, VKORC1, PLPP3, PCDH9, VAMP3, TGFBI, ABHD14A, SLC1A1, TMTC3, YIPF3, ADORA2B, GALNT3, RAET1L, TMEM184C, PODXL2, COX18, EXT2, EPHB3, CLMP, CERS2, TSPAN12, SHISA2, KCNE4, ZFYVE27, GALNT10, DPY19L4, TM9SF3, VMA21, UBXN8, THEM6, COMT, BNIP1, CAV1
